Paper: PMC9012447 (part 4 of 4)
Source: Rummagene, which extracts columns of genes from supplementary tables. Genes are given as human symbols even where the study used another organism, and not in the table's order.

Column: mmc3.xlsx-B_Human_All_Gene_Activity-gene
Caption: See also Figures S1 and **S2**  Table S2. Human and mouse cell type summary, related to Figure 1(A) Cell type counts. (B) Top differentially active genes for all human clusters. (C) Top ChromVAR TF activities for all human clusters. (D) Top differentially active genes for all mouse clusters. (E) Top ChromVAR TF activities for all mouse clusters
Genes (2217): PMEPA1, TPH2, SMURF1, RPRD1B, FZD1, NDEL1, NHSL1, CASS4, RASSF10, ANKDD1A, MYEOV, SEMA4D, COLGALT2, CCDC192, SLC1A2, MFHAS1, ACTA2, FAT4, KIDINS220, ATP6V1E2, PHGDH, CDKL1, EPS15L1, FBXO42, LMO3, FARP1, SLC4A4, STK24, SH3BP4, ESYT3, CDH1, MAGI3, MREG, PDPN, CASZ1, YPEL5, DSE, RUFY3, UXS1, FBN1, ANTXR1, SLAIN1, CNNM4, CACNA1C, RGS12, ARHGEF28, PATJ, CORO1C, SEPTIN11, ADARB1, KLHDC7B, MEIS2, GATA6, TCF7L2, SLA, TCIM, MYH14, DAPK2, FSTL1, PRELP, BACH1, RGS1, ADAMTS15, TDRD9, BMPR1B, PALMD, RAPGEF5, ANXA2R, ANXA4, NPAS3, SH3BP5, SMARCA4, PRKCB, SIRAL2, CACNB2, LRIG3, H2BC5, LRP5, DOK6, MYLK, NUFIP2, SLC2A13, ARHGEF3, SYNE2, PEMT, COL12A1, GYPC, CPNE2, FOXJ3, SLC47A1, SGCD, ACTN4, NSMCE1, RBM47, RARB, ATP13A4, LTBP4, LDHB, SMCO4, EPB41L4B, CYTIP, SDC4, FNBP1, CLIC6, KCNJ8, ZCCHC14, PXMP4, NDNF, PPFIBP2, TNS1, SIK3, SLC2A1, NTM, ASAP2, PIK3C2B, GLIPR2, ADAMTSL1, SLC38A8, SYNPO2, COL14A1, SNTB1, DAAM1, DNAH2, FCHO2, MINDY3, PLEKHG1, STARD13, PPP1R18, UBC, MYO10, RBPMS, HIPK2, RETREG1, ADAM9, MALRD1, C1orf198, IFT43, CAPN9, PECAM1, PXDC1, PCSK5, MFSD6, PLOD2, IRF2, MITF, MEOX2, TFRC, SIPA1, JAK1, CYP4B1, PHACTR3, MTREX, APOL1, HSPA1A, AMOTL2, ZNF444, FOXP1, YWHAQ, LAD1, ARAP1, MOB3B, PPCDC, CBLB, PKIG, CSGALNACT1, SBF2, ETS1, KLF6, NEK7, ZBED2, RARA, RAB3C, TMEM63C, ACTBL2, ZNF385D, TRMT11, SMARCA2, SH3PXD2B, MRPL55, MTHFD2L, IL1B, EGFL7, FMNL3, SLC9A9, ITSN1, ERC1, DOCK10, HDAC4, UBL3, PPP1R12A, PDIK1L, MAGI1, TMEM163, FN1, BOD1, POU2F3, PXDNL, RS1, KL, ITGB8, CYP7B1, SDK2, MMD, CD180, INPP5A, P4HA1, SOBP, GDF15, PCBP3, FSIP1, SUSD6, USP13, PTPN1, FTH1, PTPRF, BMP1, GRM8, IGSF10, BASP1, KLF2, KIF1B, BBOX1, INPP4A, NTNG1, RP1L1, SSH1, ARHGAP25, MFN2, NINL, ADAM12, ERG, CELF2, AMOTL1, TMEM245, RFT1, SCNN1A, ULK4, ABCC5, NFRKB, MARK2, NEB, ANKRD10, GRK5, OLFM3, WWC3, ASAP3, MET, MEIS1, PDE10A, CDC7, DCHS2, TTLL5, PNKD, EDC3, COL5A1, NID2, IFNGR2, CACHD1, TLN2, RALGAPA2, GSE1, COLEC12, DENND2A, TSPYL6, TRAF2, LPL, SPECC1L, IQSEC1, FBXO34, PTH1R, PLCH1, TMEM120B, MB21D2, UVRAG, NIBAN2, MAOA, TGM2, NIM1K, SMIM3, RYR2, STK10, ITGB6, SLC60A1, CADM1, CLDN23, PHLPP1, WWC2, NUAK2, SDK1, ITPR1, ELMO1, CGN, MBP, SHE, MPRIP, FNIP2, PTPN14, DENND3, FAR2, PTPRG, ADCY2, PGAP4, SETD3, TLE6, RBMS3, INTS7, ENSA, VSNL1, RNF122, AGAP1, XYLT1, MYT1L, ATP11B, RACGAP1, GFRA2, PTCD3, NCKAP5, AHNAK, ERN1, SVEP1, MAP3K11, MAP3K4, ADGRL3, ATAD2, MRTFB, AKR1C3, TM4SF18, KRT7, AKNAD1, VAC14, GCNT1, PPFIA4, KIF21B, PTPRB, DIPK1B, C3orf52, SLC22A31, CCDC6, VPS37B, CUBN, TMEM63B, TRIM55, PLEKHA6, DNAJB9, ENDOD1, DTNB, CD9, IL1R1, PTPRE, KALRN, ABCA8, DCTN6, PHC2, TIE1, RASL12, SLC2A5, SLC25A51, KIF13A, NR4A1, RASEF, CLEC14A, PTPRC, PLEKHA7, APOBEC3B, CHN1, CAPZB, BCAS1, CENPT, AKAP7, TMEM123, INPP5K, ARMC2, MFSD2A, APLP2, VCAN, CELF4, AIG1, BDNF, SERTAD2, HDGFL1, CD55, MDFIC, TENT5B, ATOH8, TXNDC11, CGNL1, RCSD1, HTT, GCNT2, TMPRSS2, ZNF462, ROBO2, FBXL7, DOCK6, CFDP1, ZSCAN10, S1PR3, HEATR5A, IL15RA, CTIF, SETBP1, UACA, PLCB1, P2RY12, PKD1L1, LMO4, TMTC2, PSAP, COBLL1, CFAP251, LRRK1, ABL1, ZNF618, ZNF407, RAB31, CMTM7, AKAP6, ABCA4, TNFSF18, ITGA1, MACROH2A1, ADTRP, DAGLA, NAV1, UNC13B, MED26, WDR27, CTNND1, ANXA2, ELF5, LRRC28, ZNF521, ITGB5, DHCR24, TNIP1, RHBDD2, PPP2R5A, PTK7, INPP4B, TMEM45B, ANAPC16, FGF1, HIVEP2, ERP27, MAML2, KIF13B, TMEM132D, ZBTB16, ARAP3, PIP5K1B, EMP3, NFIX, SGIP1, LUM, MECOM, VPS13D, TFCP2L1, ARSB, KSR1, HSD17B14, ZNF532, KLHL29, TSPAN8, CACNA2D1, SH3RF1, CP, ROBO1, PLPP1, OSTF1, ZBTB7C, WASL, CALCRL, HRCT1, XPO4, USP4, SGPP2, SAE1, PLXND1, LARP4B, ARID1A, ARHGAP29, LY9, HFM1, FYN, CHIT1, ACSS1, MGRN1, MYH10, CIITA, PALLD, DCBLD2, WWC1, DPYSL3, C14orf132, CHD2, ACOXL, OTULINL, MAMDC2, TWSG1, NGF, CPQ, PDGFRA, TMEFF2, RNF144A, CREB3L2, EDNRA, MICAL3, DCN, CDK17, SHH, SULT2B1, SPATA13, ARHGAP18, ETV1, ANP32A, EHD1, VGLL3, CAP2, HERC3, TEX14, TUBA1C, PITPNB, FAT1, ZDHHC11B, FAM167A, TLR1, PNMA8A, EP300, MMS19, TTC7B, LIX1L, LDLRAD3, SEMA5A, ACP3, SGMS2, GYG1, BMP7, DAB2, ARHGAP28, CDHR3, MLF2, TIAM1, ABLIM2, ATF7IP2, SVIL, SIAH1, GFOD1, PCTP, SPON1, KCNJ15, SPRY1, CFAP54, CORO2B, ARHGEF10, MSN, ADCY7, ARID5B, ROR1, TNRC18, ADRB2, TENM2, PLSCR4, HSPH1, GUCA2A, BAHCC1, C4BPB, CPA5, ST18, FERMT2, DAPK1, LHFPL2, ZNF184, RPA2, ADGRF1, SCEL, DESI2, HMG20A, PNMA2, PGCKA1, TLE2, STXBP6, SPTBN1, NMNAT2, FPR3, NKD1, SH3KBP1, ANXA3, TIMP3, ADAMTS9, LPAR1, EXOC6, TBCD, IL17REL, N4BP1, WWTR1, PBX1, BCL2, LYN, PI4K2B, PTGER4, COL25A1, ELK3, MID1, LATS2, JAM3, EPHA3, CSTPP1, LAMA4, ASPG, ERBB4, TRIB2, SLC18A1, GSAP, LPIN2, PRKCZ, CAMTA1, APBB1IP, PEX14, NEK9, SORBS2, ZDHHC7, IL16, CCNJL, ABHD17C, SOX6, LGALSL, SEPTIN9, VASH1, SH2B3, SDCCAG8, JUN, SCTR, TSPAN15, BICC1, GPD2, CACNA2D3, PODXL, TAB2, ABHD2, RGL1, MCCC1, INTS3, TTC7A, NCMAP, LRRC17, FOXF2, SASH1, AFF1, ADAM19, PITPNC1, NYAP2, CARM1, FTO, ATXN7L1, SRP68, MAPKAP1, SLC43A2, AAK1, METRNL, STAT1, GMDS, IL1RAP, CCNL1, CEP112, TBC1D2B, SNAP47, LIPC, APH1B, GAB1, SWAP70, HBP1, EXT1, ARHGAP15, ZHX2, GALNT17, XXYLT1, KCNE4, PLAGL1, MACC1, SGK1, ANO6, CRTAC1, ITPR3, EML4, SLC6A6, UST, FMNL2, ATP10B, TTC39C, ENPEP, PKDCC, ITSN2, SLC26A9, ITGA9, MINPP1, RTN4, RNF14, TEAD1, CSNK2A3, ZNF277, DMXL2, TBC1D9, HECW2, PEBP4, ZSWIM7, ABCC9, GUCY1B1, RIN3, TRAM2, GAREM1, SH3BGRL2, CABIN1, TBC1D2, MAD2L1, DNAJC5B, BCAS4, DAB2IP, IGSF23, SPIRE1, NID1, NECTIN4, RAB20, RBM43, XRCC6, SUFU, NFIA, MYZAP, ITIH5, SAXO6, MYO5B, RAPGEF2, MED13L, P2RX4, SSBP4, BRF1, PABIR1, SUB1, AP3S2, KANK1, CDH11, CUEDC1, CANT1, NIBAN1, SYTL3, LRRC4C, GCOM1, SCNN1B, PDXK, STMND1, MGST2, KLF9, PWWP2A, OSGIN1, KLF5, MAF, ANGPT1, KCNS3, TXN2, HLF, FRMD3, NFATC1, CCDC57, PTPRM, STEAP1B, LSG1, CDK19, ATXN10, GRIP1, NRXN1, KRT19, C4orf54, ITPR2, RHOBTB2, ATP11A, PPP1R10, UNC13C, CDH26, SSH2, PRICKLE1, C11orf91, ARHGEF18, CTTNBP2, MAP3K8, GJA1, PTK2, RASAL2, MAP4K4, PTPN12, PRUNE2, DPYSL2, RSPO3, PDE5A, AOPEP, TRIM25, TSPAN5, ABL2, GARNL3, IGF2R, TBX5, PARD3B, REEP3, LLGL2, FNDC3B, IMPA2, SSPN, SEC14L1, GIMAP6, COTL1, ITGB1, CFTR, RPH3AL, PTPN3, PLPPR4, GATA2, PDE4B, PBOV1, PAG1, EIF3E, CDC45, EMILIN2, LPCAT1, CSNK1D, ZEB1, NSMCE2, VAMP5, UTRN, OTOGL, CDC14A, CLNK, ELL, PTPRK, TNFRSF21, STEAP4, GNA13, HS1BP3, GLS, CDC42EP1, ASPSCR1, PLLP, DDX47, PALM2AKAP2, DOCK4, ESYT2, TANGO6, SESN1, SMAD3, HPCAL1, EMP1, ALPL, SLC38A11, CAV2, ARRDC3, TCF12, CD44, WASF3, BBS9, HLA-DMB, SRGN, AK8, TEK, RAB11FIP1, WBP1L, VWF, MTCL2, GPX3, GNAI1, GAPVD1, ELF1, KITLG, ITPRID2, FHL1, LTN1, NCOA7, ADCY9, ADAM10, ENAH, PIBF1, PGBD5, MAPKAPK2, PITPNM2, SLC1A5, DUSP10, SYN2, KDM2A, SHCBP1, IRF2BP2, CEACAM16, WDR89, NSMAF, KLF13, EXOC3L4, MS4A7, POLR1A, ENTPD6, CACUL1, PXN, HIBCH, GAS7, FOXN3, TMEM125, ZNRF1, CCDC102B, IGFBP5, GLI2, OSBPL9, ATG7, NCAM1, KPNA7, SPPL3, IRS1, OSBPL6, PRTG, SEL1L3, TRIM14, KCNK5, ALOX5AP, SYN3, NAV3, TMPRSS7, RERE, PARD6B, RAB40C, EDN3, PPP2R3A, CAV1, GJA5, CD38, SSR2, VWA5B1, TNFRSF19, TSC22D1, DUSP22, BCAR3, PRDM15, ARFGAP3, TMC1, CTDSPL, TBC1D1, PAPSS2, GAB2, LPP, RASSF9, EVA1C, RHOBTB1, CYB5A, PUM2, LRP6, FHL2, AREL1, PLAC8, ARHGAP42, PARP16, PID1, DDX5, ENPP2, MICU2, PIEZO2, HNRNPA3, ARHGEF26, CLMN, CDRT4, MSR1, MACF1, AGTR1, PXDN, DTNA, AFAP1L1, MERTK, ACTN1, RRP12, CAB39, ADAM17, VAV3, FMOD, SLC3A2, MGAT3, TM4SF1, AP3D1, RUNX1, RNF217, HOPX, TMC5, RBMS2, TRIM2, CCDC69, STX3, FDFT1, MCC, ELF3, PLCG2, SHANK2, TTI1, LAMA5, CEP68, ADORA1, ABCA1, ESRP2, GRID2, PRSS23, MYO1C, EDN2, ATP8B4, PAQR5, UGT2B4, EPB41L2, APOLD1, EYA1, CALD1, HMCN1, CORIN, JMJD1C, NEK10, NEDD4L, SIPA1L1, USP47, CHCHD6, SMAD6, FBLN1, ECE1, FAM76B, TJP2, DHX8, IL2RA, GPR157, PDZD2, KRR1, NUAK1, UBTD1, HAS3, HNMT, SLC34A2, RAI14, RSPO2, ANKRD29, COL27A1, PRDM11, KDR, TMEM50B, TCAF1, VKORC1L1, CADPS2, SLC38A10, EGFLAM, DMD, FARSB, WARS1, RFTN1, ERCC6L2, CXCL16, GTPBP4, KIAA1671, ARID1B, CAST, MUSK, CX3CL1, ATP8A1, ABCG1, KLHL26, FNDC3A, ZFHX3, MYLIP, BRF2, GUSB, SGMS1, SNX1, DTHD1, ARHGEF12, GATAD2A, EHF, PRKAG2, FAM13A, SPINK5, MYO1B, EPS8, SNX30, SLX9, S100A10, SERPINH1, RBMS1, COG7, RASSF8, GLI3, MIPOL1, ADK, ZFAT, PTPRR, AGR2, ANKRD46, TTC28, KCNMB2, RIPOR1, CD109, EPB41L4A, P3H2, SNX9, LRCH1, PSMA6, ARHGAP20, SNX5, PRP4K, CXADR, RELT, QKI, ABTB2, ALCAM, PRKCH, VPS4A, CCDC68, EPHX1, DYM, CRACDL, SLC1A1, GLIS3, DRC11, GRHL2, PPP2R5E, ZNF365, TNIK, KIF25, TOMM20, DPYS, PCDH1, MARK3, ABCD3, AQP1, COL21A1, SH3PXD2A, MBNL2, DGKD, KCNK3, B4GALT5, ARHGAP12, FIGN, PELI2, RNF150, PLEKHH2, ZFPM2, KCNJ16, LIMCH1, FANCC, MTSS1, TEKT5, MAP3K13, ARPC1B, FHIP1A, PPARGC1A, SPC24, SRGAP1, FOXP2, AK2, LIPA, ARSG, LAMA2, PPP1R14C, ZMYND8, RDH14, GPCPD1, UBE2D3, USP3, COL22A1, TGFBR3, SLC19A3, COL6A3, RGMA, SHB, TACSTD2, TRANK1, SMPDL3A, EML6, DUSP6, BICRA, SLC23A2, MBTPS1, ACKR3, CCDC88A, TPRG1, KLF4, EVA1A, TCP11L2, SLFN5, MLPH, TBXAS1, CD164, RBPJ, ADAMTS12, EPAS1, MOGAT1, ABI3BP, DKK3, DLG2, MALL, KCNS2, GPR156, PRR5L, RUNX2, IDO2, PDS5B, ZNF385B, SLX4IP, CATSPERB, SORBS1, KLF11, MCF2L2, RNF115, PRDM16, THSD4, TRIB1, FOXA1, EPYC, IL3RA, KMT2E, DENND2B, FZD5, TRIM71, SDCBP, AGPAT3, NEDD9, MUC4, LCP2, ANK3, ACSF2, BBX, PCNX2, SCD5, CRY2, MYO6, PLXNA2, RFX2, HES1, UMODL1, MAPKAPK3, TRABD2B, MLLT3, LRFN5, MOB3A, DGKG, MKNK1, DLC1, EEIG1, CTSB, FAM20A, ADH1B, MLH3, ATP10A, CPM, PLEKHA2, CLMP, CPEB4, FHAD1, LTBP2, REEP1, SORCS2, PDGFA, LHPP, UBASH3B, ARHGAP26, CCSER1, TNS4, RTKN2, HK1, CLN8, ZCCHC24, SEMA3C, SFMBT2, SARDH, USP12, TSPAN13, STARD4, SLC24A4, VAV2, ALOX15B, NCEH1, INTU, SNRK, ZBTB35, H4C8, GRAMD1A, CD36, PLEKHO2, SMAP2, ZEB2, CHKA, VDR, USP54, HMGCLL1, ZNF704, SH2D4A, CLDN18, MYH9, OTOS, FLT1, PRR5, MAPK4, SPIDR, RPS6KA1, GPC6, CYRIA, PRDM6, CDCP1, CRIM1, SOX5, C1orf21, MEF2C, RCOR1, CTNNA1, TSC22D3, GRIK4, FAM171A1, GDAP1, RHOF, ZNF827, S1PR1, TXLNB, SIK2, WNT3A, KRT8, TNS3, NEIL3, ABCC4, RB1CC1, NKD2, PLEKHM3, GPRC5D, CYSTM1, A2M, CCDC42, HSD17B2, ANKRD11, ANK2, EEPD1, GLIS2, RGS9, DERL1, SPOPL, PLA2G4E, APP, TTC13, PKNOX2, CLDN4, ADAMTS8, OSBPL3, LAMC1, IWS1, TLE3, LY86, AP1S3, SLC9A6, HLX, EFNA5, STN1, RAB17, CAPN8, ADAMTS16, DCLK1, MTMR3, THRB, SERPINB6, CHMP4B, IPCEF1, COL4A1, ARHGEF37, LTBP1, ASAP1, SAMD5, NR2F1, RCAN2, TSPAN14, CD2AP, NR5A2, ZFAND3, PLAAT2, RASA3, TIMP2, PREX1, MPP7, SUPT3H, TRAF3IP2, SRGAP3, LNX2, PLD1, RAPH1, TGFA, VGLL4, PIK3C2G, NOL4L, C6orf141, SAMHD1, VAPA, KAZN, PAPPA, RASSF5, CFLAR, GNAQ, SHISA2, FMO2, PTPN21, ADGRV1, CCDC171, LMO7, RAB11A, CNST, KIAA0513, TSHZ2, TBC1D10A, GPRIN2, NFATC3, KIAA1217, CELSR1, STK39, PDE8A, COBL, MBOAT1, DELE1, EFCC1, SUN1, CD82, LARS2, LDB2, TACC1, ZNF438, UBE3D, KCNMA1, PPP4R1, ANXA11, SMAD7, CCBE1, FRAS1, TJP1, HEG1, THBS2, VCL, ECT2L, CAPN13, HIVEP3, ELN, SLC37A1, RALGDS, ABCC1, DPH5, NUB1, CCDC88C, SUSD1, PRKD1, FOXK2, PRIM2, RAD51B, SDC1, HSPA6, PALD1, GSG1, DIAPH3, HHLA2, SPATA31D1, SEMA6A, AEBP2, YEATS2, WWOX, ARHGAP10, PHACTR2, FAM174B, XPO6, CFAP92, IFIT3, SPTBN4, COL5A2, CDKAL1, UMAD1, MCEMP1, CCDC12, BRD4, EHD4, ADAMTS1, CLEC16A, NFIC, ARL4A, RAPGEF1, RIPOR3, MT2A, ALDH2, PLXNB2, ENKUR, ZNF423, ALDH3B1, SLC14A2, RGS3, DDR1, EPHA2, RASGRP3, KDM2B, YWHAE, EGLN3, GUCY1A1, NNT, RAPGEF4, NDST1, FAM149A, SCHIP1, TTC39B, MUC1, BMPR1A, ANXA5, TMED10, LRMDA, ST6GAL1, RIN2, SLC19A1, SNX25, ALDH3A2, HUNK, EXOC2, VPS39, BMP5, CCND3, COL23A1, PRDM10, SH3TC2, PDLIM3, NRP2, TSPAN18, GPC5, BCAS3, SEPTIN10, NUDT3, ALDH1A1, RAB27B, PTPRJ, EPG5, EPB41L1, APBB2, PATL2, SIPA1L2, CRK, LSAMP, FAF1, ADD3, FGD4, SH3D19, BMAL1, FCHSD2, KCTD12, BCL9, PKP4, JADE1, SLC39A8, FGD5, SEC24D, AFAP1, CASQ2, ITGBL1, KLF7, VWA8, SESTD1, OCLN, FOXO1, SLC45A4, RASIP1, MYOM3, BORCS5, TGFB2, STK35, ARHGAP31, LIPH, WDR70, DYNC2LI1, DST, ADGRD1, POU2AF1, CDC42BPA, PER1, AUH, GOLM1, LDLRAD4, RNF19A, POR, NCALD, NHLRC3, ZNRF3, ALG9, PSD3, SPOCK2, USP25, LAMC2, GNB1L, TLE1, NCKAP5L, PHLDB1, SMPD3, ST6GALNAC1, TBC1D5, PIAS1, FABP6, LAMB4, NOTCH1, LMTK2, ETF1, LAMA3, SLC8A1, CAPNS1, FLNB, GTF2IRD1, FOXN2, MCTP2, TXNIP, RBM20, DUSP1, NHSL3, PTAFR, ATP6V1B2, FMN2, TCF7L1, GRAMD2A, AFDN, AGPAT4, TRPC6, PMM1, EHBP1, IGFBP7, ALAS1, MTCL1, C1orf116, LMTK3, LRRFIP1, TNRC6B, ROCK1, MINK1, NEBL, F11R, GNAI2, PLXNA4, SLIT3, LCP1, TNIP3, RHOB, WNT2, LRRN4, SLC16A5, ERGIC1, CDK14, PLXDC2, ARK2C, FGFR4, PDE3A, SRI, SEMA3A, STARD9, TMEM94, ARSI, MYRFL, SH2D3C, MNT, PBX3, CLIC5, RPTOR, ETV6, PTP4A1, PGS1, CEMIP2, PLCB4, BMPR2, STARD7, ATP8B1, CLIC4, EPB41L3, UBE2E1, PPL, PRKG1, ADGRB3, CORO2A, CIMIP6, CD34, PPFIBP1, BEST1, KRTCAP2, CFAP161, MYO9B, MAP3K14, TANC1, DHRS3, CDH23, FHIT, TANK, PGM1, AXIN2, FILIP1, TNXB, SPATS2L, UGCG, LIMD1, TENT5C, C1QTNF7, HDAC7, DAW1, EFR3A, PDGFB, BNC2, PAWR, TBCE, CCSER2, PPP1R9A, FAT3, KAT6A, PCDH15, BAIAP2, AKAP12, FLVCR2, YOD1, PTP4A2, SLCO4C1, LCLAT1, CDK6, ARHGAP35, CCNY, ZNF710, THOC1, DNAJC17, CACNA2D2, ACSL1, LAMB1, PPARG, AP1G1, DDIT4, ST3GAL1, USP36, RABGAP1L, USP40, RPS6KA2, HOXB3, CRTC3, OXR1, PCDHA1, JCAD, RNF145, ZMIZ1, PDZRN3, ENG, SLC44A1, ZBTB38, FRMD4B, BCKDHA, DSCAML1, TKT, SLCO4A1, TSKU, STOM, CABLES1, ANXA6, DYNC1I1, EFNB2, SORBS3, ARMC9, MRRF, DNM2, GABBR2, THADA, S100A11, SPARCL1, PREX2, KIF6, CFAP20, AHR, ZC3H12C, FAM50B, PPP1R12B, CIT, NRP1, APBB3, TBX3, DACH1, RCBTB2, KLF10, CDC42SE2, RASL11B, PPARD, SPTAN1, ACSL5, LRRC20, RHEB, RDX, MBNL1, GPRC5A, MTCH1, GHR, PHLDA1, GMPR, FADS3, RUNX1T1, CARD18, CTSH, LBH, SFTPB, BNIP3L, ATF3, HSPG2, CA8, YAP1, CTNNBIP1, ARHGEF38, MAN1C1, TGFBR2, FILIP1L, COL8A1, CHD9, AFF3, RAB27A, DPP9, STIM1, FRMD4A, SLC9A8, HYAL4, USP39, ZNF608, LYPD6B, SHC3, TDRD3, C6orf132, UNC5C, NFX1, PARVA, CDK5RAP2, CCDC80, RBM33, SRP9, KCNB1, ANKRD55, STXBP1, H2AC7, XPC, MBIP, NCOA2, GALNT2, HSD17B6, TMEM131L, PARN, BZW2, NECAP1, POGK, AUTS2, BANK1, HEBP1, PRICKLE2, GSN, VPS53, KIF16B, PIP4K2A, TBC1D8, SACS, MYOF, ADRA1A, POLA2, PHLDB2, SPAG1, PPP2R2A, WRNIP1, TMEM150A, PRTFDC1, BDKRB1, CCDC71L, CHST15, ATP8A2, HSPA1B, LNX1, CYTH1, HSP90AA1, GTF3A, KLC1, MSI2, RNF43, PPP1R21, NCOR2, ANKRD2, DOCK9, RXRA, RASGEF1B, RREB1, PTBP1, ETS2, RHOBTB3, ZBTB20, ST8SIA1, TBC1D22A, ROR2, PRKCD, BCL11B, CNKSR3, SPSB4, SMYD3, SPARC, KRT86, EGFR, NAV2, AKAP13, MEF2A, GRB2, ABR, PTEN, DUSP16, FOXO3, HLA-DQB1, WDR11, COL6A1, KIF26B, ZFAND1, AFAP1L2, ATP2C2, VMP1, DPP10, CHSY1, C11orf96, TCF4, SORL1, SLC7A8, RILPL1, CSMD1, DNAH17, CHD7, FGR, VSIR, DTX4, BACH2, CDC42EP3, BMF, PRKCE, CSRNP1, ROCK2, FGGY, EBF1, PTCH1, GPRC5C, FREM2, ZNF331, ALG14, PIK3R1, ADGRL2, TMEM217, MYO5C, SLC7A6, LITAF, PRAG1, NAMPT, ZFP36L1, PHACTR1, CPED1, CAPN2, DNM3, DISP1, MR1, SLC22A3, ATP2B4, PDLIM1, KAT8, ENTREP1, POLR1D, WFS1, CREB5, EPB41, IGF1R, TSPAN9, TMCC1, SAMD4A, PRDM1, RORA, WDFY2, ESR1, SNX19, MIDEAS, ETV4, CRADD, RALGPS1, SIPA1L3, HNF1B, CLPB, ADAMTS2, UBAC2, HK2, EMP2, QTGAL, PDE8B, ZNF536, DENND5A, SEMA3E, SPRED2, EHD2, HDAC9, SPIN1, ARSJ, RNF144B, CAB39L, NXN, ZNF486, RNF10, LGALS3, ETV5, DIAPH1, MAST4, BFSP1, TRAK1, TBC1D14, C1GALT1, FGFR2, LRIG1, JARID2, CAVIN2, NPAS2, SLC22A23, ERRFI1, CNPY1, NAALADL2, SMYD2, MFSD1, AKIRIN2, DDR2, GRID1, ANKFY1, SLIT2, CD47, PAK4, BTBD16, TEF, BAZ2A, EFHC1, PDHX, NDRG1, TMEM87A, SPRING1, TMOD3, INHBA, LRRC32, SLC11A2, BCL6, RND3, EMC2, TWIST2, TG, NDUFAF6, MAGI2, RIPOR2, CRISPLD2, RASGRF1, NUP93, CACNA1D, LRRC1, UBAP1, EEF1AKMT1, ITLN2, OTUD7B, FAM184A, ATP1A1, PFKFB3, GABRG3, TOB1, ACER3, MYOM1, TAGAP, MIPEP, PRDM5, TUBGCP3, SERTM1, SPAG9, CHRNA1, ADD1, AGR3, NUMBL, MGLL, SYDE2, EPC1, LYST, CMIP, ADGRF5, ABLIM3, TACC2, DESI1, PARD3, FAM163B, TMEM135, MDGA2, CUX1, PTK2B, SKAP2, ITGA8, COMMD1, RPL3, ANTXR2, HLA-DRA, ZDHHC14, CALM2, PLS3, MED15, HELZ, CHST3, ANTXRL, STK17B, TEKT3, POC1B, PLB1, KDM4C, ARHGEF7, PDK4, RIPK4, CCDC85C, MGST1, FAM107B, ADAMTS17, BMPER, THEMIS2, FRY, PLA2G4D, TMEM230, SLC1A3, MAD1L1, KIAA0040, DTL, PRSS12, DYRK1A, SPRED1, FBLN5, HSPB1, HLA-DPA1, COL4A2, RNF8, GPBP1, SMG6, CCNYL1, SMARCC1, GALNT18, KCNIP1, AGTPBP1, RAP1GAP, H4C5, C5AR1, C7orf25, DSP, DGLUCY, DNAAF9, QTMAN, CTSC, STIM2, CEP350, ITGA6, MYRF, ELAPOR2, MAP2, TSPAN12, PACSIN2, RORB, DCC, MICAL2, ANKS1A, SEMA6D, PDE4D, TPST1, EPHA4, ALDOB, SEMA4B, ADGRG6, RABGEF1, FAM13C, ICAM1, BCAR1, RMI2, NOL10, TRIO, TEX2, PARVB, TMEM100, PFKFB2, ANKRD44, NFIB, NFIL3, ITGA3, MYH15, CDC42BPB, CEP41, IQGAP1, LIMK2, FAM117A, FOS, TNFAIP8, COL6A6, THBS1, GXYLT2, ABLIM1, PDE4A, EDN1, FTL, SYNE1, ZSWIM2, FGD3, SLCO3A1, ATF7IP, SOCS3, SHROOM3, TMEM184B, BAIAP2L1, PMP22, DDAH1, SLC16A10, ZPLD1, TFPI, CFAP221, DOCK5, ARNT2, GADD45B, FMN1, TPD52, NOL4, SLC12A8, KAT6B, FOXQ1, ALDH1A2, SCARB1, VEGFC, MTHFD1L, DOCK11, CDR2, GNA12, TTC21A, BCR

Column: mmc3.xlsx-C_Human_ALL_TF_Activity-motif_name
Genes (780): SOX15, FOXP4, BCL11B, HLF, LBX2, HLX, OVOL1, FOXL2, FOXJ2, DMRT3, FOXP1, MAFF, AR, MEIS1, ASCL2, KLF1, MLXIP, PITX3, SNAI1, SNAI2, ID3, PKNOX1, RARG, GLIS1, MAFG, BRCA1, LHX1, HES7, SHOX, MYBL2, ZNF524, SOX30, TCF12, ATF4, SMAD9, TLX2, GATA1, YBX3, NHLH2, NOBOX, DMRT2, STAT6, FOXN3, KLF3, HOXA6, TBX1, BHLHE41, ZNF202, ELF5, POU3F2, BMAL2, HOXB9, MAF, PAX6, MGA, ATF3, HES5, ZBTB4, IRF4, GFI1, CREB3, ZBTB14, FERD3L, HOXA2, MLXIPL, POU5F1B, HOXB8, IRX2, IRF7, HSF4, MEIS3, ERF, HSF2, HOXB3, BACH2, HOXD10, PROP1, STAT5A, ESRRG, TEAD4, CDC5L, JDP2, BARHL1, SP4, FOXM1, ATOH1, ELK4, TCF7, ONECUT1, NFE2L2, DMRTC2, GFI1B, IRF3, ZKSCAN3, ZFX, POU2F3, HIF1A, HOXC5, LHX3, MEOX1, HOXB6, VAX2, POU5F1, HNF1A, DUXA, FEV, MEF2B, ALX1, SOX14, HOXC12, BCL11A, HSFY2, ZNF423, PAX4, FOXK1, ARID2, SIX4, FOXN2, NEUROD6, NFE2, ISL1, ARID3B, CPEB1, FOXC2, DBX2, NPAS3, CEBPA, ETV2, HAND1, POU2F1, ZNF263, E2F4, FEZF2, PAX9, NFAT5, NR2E1, NEUROG1, PATZ1, NR0B1, RARA, NR1H2, MYBL1, LHX8, LHX9, SIX2, TBX10, THAP1, MEIS2, HOXA3, PTF1A, FOXQ1, TGIF1, ZNF683, TET1, TP63, KLF8, GRHL1, SRF, ZNF784, ARX, HOXD1, RXRG, TBR1, GATA4, HMGA2, SOX6, NEUROD4, TP53, NFE2L3, AIRE, TP73, CREB3L3, SMARCC1, FOXK2, AP5Z1, TGIF2, TWIST2, IRX3, KLF5, TBX2, HMBOX1, NEUROG3, TLX1, CREB1, NFIX, IRF6, TFAP4, ZNF589, IKZF4, PPARA, SCX, NKX1-2, HOXA13, HIC2, MAFB, SOX8, SHOX2, TCF15, KLF12, E2F2, FOXD4L1, VTN, ZSCAN4, RFX3, FOS, FOXP3, IRF2, MLX, CREM, GSC, SOX5, KLF13, SOX18, ENO1, ASCL1, DLX2, SIX3, FOSB, ONECUT3, RBPJ, NEUROG2, KLF4, GATA2, GATA3, SIM1, ETS2, SOX4, SRY, LMX1A, ARNT, SPZ1, ESRRB, HMGA1, SMAD2, NFKB1, KDM2B, NR2F6, FOXD3, ZBTB1, STAT5B, HOXD11, ZBED1, NR2F2, ZBTB18, TCF7L2, PPARG, GSX2, FOXI1, ZNF410, ETV6, ZNF274, HOXC9, MECP2, FOXO6, ELK3, ID2, E4F1, SPDEF, ZNF76, TBPL2, CREB3L1, ZNF652, EVX2, USF2, POU4F3, CXXC1, DRGX, RHOXF1, GBX2, KLF9, NFIL3, SOX9, RELA, DLX6, PLAGL1, JUN, RELB, HOXA11, ZHX1, KLF16, CDX2, SOX7, ZKSCAN4, FOXJ3, FOXA2, HES4, MYCN, ZNF281, HIC1, NFIA, TFAP2B, TFAP2C, ZBTB7B, ID4, HNF4A, IRX6, ZFHX2, HHEX, ETS1, ZFHX3, THRA, CREB3L2, TBX4, TCFL5, PRDM1, IRX4, E2F3, ETV3, SP5, SREBF1, HNF4G, DMBX1, BMAL1, ELF3, ZIC1, SP8, SCRT1, PAX8, HNF1B, GATA5, PROX1, ARID3A, REL, GBX1, RFX8, ATOH8, YY1, TEAD1, DNMT1, GSX1, BSX, LHX4, MYC, ESR1, MEOX2, PAX7, NR6A1, MBD2, HOXB2, PKNOX2, CENPB, ZBTB7C, NFIC, STAT4, NR2F1, E2F7, TBX3, FOXD4, KLF15, ONECUT2, EMX2, ETV7, CTCFL, HOXC13, ZIC4, ETV1, PAX2, FOXD4L3, BBX, EGR4, ELF1, VSX1, RFX7, NR4A2, NR4A1, MAFA, OSR1, SOX13, POU1F1, SNAI3, ISL2, ZNF350, DMRT1, MNT, NR1I2, OLIG2, ESRRA, NANOG, NR4A3, NFIB, CDX4, ZFP42, TBX21, VENTX, MZF1, ZBTB7A, E2F5, HIVEP1, FOXD1, ATF7, NRF1, HES2, NPAS4, FOXB2, ZSCAN26, TCF4, CRX, POU6F2, ZIC3, UNCX, FOXF2, TFDP3, EBF1, TCF3, TFDP1, DPRX, VAX1, OLIG1, ELF2, PHOX2B, OLIG3, KLF2, BATF, DBP, ETV4, HOMEZ, OSR2, SPI1, BCL6B, HES1, RXRB, MESP1, SMAD1, FOXL1, BHLHA15, HAND2, RAX, ZNF219, PITX1, ZNF740, RFX5, REST, KMT2A, FOXP2, FOXO1, PURA, NFYC, ATF6, PRRX1, TWIST1, SOX17, DUX4, STAT3, LYL1, CIC, TLX3, AHR, NEUROD1, HOXB13, BARX1, NFATC3, KLF11, NFE2L1, HOXB5, SOHLH2, ZSCAN10, NR1H4, ARID5A, IRF1, CUX1, POU3F4, HOXC11, HEY2, RUNX3, RREB1, FEZF1, ALX3, RARB, GMEB2, ZBTB6, MEF2A, MYB, VSX2, NFYB, RAX2, HSF1, HOXD4, SIX5, DDIT3, ZNF282, TAL2, CREB3L4, FLI1, E2F8, GMEB1, FUBP1, KLF7, ZNF333, YY2, FIGLA, ZEB1, GLI3, MYCL, IRF5, THAP12, ZNF143, BPTF, PBX2, NOTO, FOXI2, ARID5B, FOXG1, EN1, DMRTA2, NR3C1, GCM2, DLX5, JUND, ATF5, SOX3, BATF3, HIVEP2, PBX1, SOX21, NR2C2, MYF6, HOXB1, MYOG, ZNF354C, SOX11, PDX1, CLOCK, HDX, HMX3, GATA6, ID1, NEUROD2, PRRX2, FOXO4, MXI1, STAT1, VDR, HLTF, CEBPE, RFX4, ZKSCAN1, TCF23, TEAD3, ATF1, NFATC2, CEBPG, NRL, POU3F1, SPIB, ZNF232, NR1D1, CTCF, ATF6B, TCF7L1, HOXC8, SMAD4, SP1, EVX1, NAIF1, STAT2, NR3C2, HEYL, SREBF2, CBFB, ZNF35, LMO2, PGR, NR2C1, HOXD8, PHOX2A, PPARD, HIVEP3, NFYA, GLIS2, CREB5, CDX1, GLI1, FOXJ1, AHRR, ZNF148, ATF2, GLI2, TFE3, SMARCC2, POU6F1, HOXA9, NFATC1, EHF, BARHL2, KLF14, TGIF2LY, BHLHE40, PBX4, WT1, LHX5, TFAP2E, MYPOP, LHX2, PAX3, RFX6, CEBPB, NR1I3, LCOR, MNX1, DLX3, POU3F3, TOPORS, ZNF75D, ZNF384, PRDM16, ERG, SP9, THRB, EP300, ISX, SP6, FOXF1, PAX1, MSC, ESR2, FOXB1, PAX5, TBP, HESX1, HOXB4, PBX3, EGR2, SP2, RUNX2, ALX4, GLIS3, BHLHE22, MSX2, ZNF713, MYOD1, XBP1, ZFY, E2F6, SOX1, EN2, EGR1, DLX1, TBX5, JUNB, TGIF2LX, TFEB, IRF9, KLF6, FOXH1, TEF, FOXD4L6, SPIC, MYF5, LMX1B, HOXB7, FOXE1, ZIC2, HINFP, SIM2, HOXD9, LIN54, FOXD4L4, RXRA, NFATC4, ZNF75A, SP7, MEF2D, RORB, OTP, MSX1, MEF2C, HOXA4, HBP1, SOX2, FOXE3, HOXA5, LEF1, NFKB2, TFDP2, HOXA1, NR5A2, TFCP2, ZBTB49, BHLHE23, TAL1, ZIC5, ZNF32, HOXA7, TBX19, PRDM4, IRX1, ATOH7, SMAD3, ZSCAN16, TBX20, ARID3C, RFX1, TFEC, FOXO3, CEBPD, LBX1, BACH1, MAZ, HMX2, ETV5, SOX12, FOSL2, FOXC1, FOXD2, NR1H3, RUNX1, NHLH1, DLX4, SCRT2, KLF10, EPAS1, NR1D2, POU4F2, POU4F1, ZBTB42, IRF8, GABPA, GSC2, ESX1, IKZF1, HSFY1, YBX2, POU2F2, NR5A1, FOXD4L5, RORC, TERF2, SOX10, ZNF691, YBX1, MAX, LHX6, E2F1, HOXD12, BCL6, ZBTB3, FOXA1, ELF4, TFAP2D, FOXA3, EMX1, RORA, EOMES, HMG20B, HOXD13, NR2E3, INSM1, TFCP2L1, MITF, ZBTB47, PLAG1, HOXC10, MECOM, MESP2, PITX2, BARX2, TFAP2A, HMX1, MAFK, IRX5, SMAD5, UBP1, RFX2, ZBTB33, CEBPZ, FOSL1, FOXS1, NPAS1, SP3, ELK1, USF1, HEY1, TCF21, HOXC6, HOXD3, NANOGP8, EGR3, MIXL1, ZBTB12, NPAS2
